Source: Rummagene, which extracts columns of genes from supplementary tables. Genes are given as human symbols even where the study used another organism, and not in the table's order.

Genes (704): A2M, ABCA4, ABCA6, ABCA8, ABCG2, ACADL, ACAN, ACSF2, ACSL1, ACSL5, ACTC1, ACY1, ADAMTS1, ADAMTS18, ADAMTSL3, ADK, ADRA1D, ADRA2B, ADRA2C, AIFM3, ALDH3B1, ALDH6A1, ALOX15B, ALPK2, ALPL, ALX4, AMELX, AMOTL1, ANGPT1, ANGPT2, ANGPT4, ANKRD63, AP1M2, AP1S3, APLN, APOA1, APOB, AQP4, AQP7, ARHGAP18, ARHGAP31, ARHGAP42, ARHGAP44, ARHGAP6, ARHGEF26, ARHGEF28, ART3, ASB10, ASB13, ASB14, ASB9, ASPA, ATOH8, ATP6V1B1, ATP8B1, ATP8B4, AZGP1, BAMBI, BCKDHB, BCL2, BLK, BMF, BMP8A, BNC1, BPIFB1, BPIFB4, BZW2, C10orf71, C11orf21, C16orf89, C1QTNF3, C1orf116, C3orf70, C5AR2, CA2, CAB39, CABP7, CALHM5, CAMK2G, CAPS, CARD6, CASP4, CCBE1, CCDC141, CCDC190, CCDC68, CCDC74B, CCDC80, CCDC85A, CCDC88A, CCDC9B, CCKAR, CCN5, CD1D, CD248, CD28, CD36, CD40, CD72, CD9, CDC42EP1, CDC42EP3, CDC42EP4, CDH15, CDHR2, CDKN1C, CDNF, CES1, CFAP107, CFAP95, CFH, CHAD, CHPF, CHST2, CHST8, CITED2, CLCN1, CLDN11, CLDN23, CLIC3, CLTCL1, CMTM5, CMTM8, CNKSR3, CNTFR, CNTN3, COL10A1, COL11A2, COL21A1, COL22A1, COL23A1, COL28A1, COL2A1, COL4A5, COL4A6, COL9A2, COL9A3, COLEC10, CPA2, CPM, CPNE4, CPNE5, CPNE8, CRACR2A, CRHBP, CRIM1, CRISPLD1, CRX, CRYAB, CRYBA2, CRYZ, CSF1, CST3, CTH, CTSD, CTXND1, CUBN, CUX2, CX3CR1, CYBA, CYP27A1, CYP2J2, CYP39A1, CYSLTR1, CYTL1, CYYR1, DAAM2, DAPK2, DDIT4L, DENND10, DEPTOR, DERA, DGAT2, DGKK, DHRS3, DIO2, DIPK1C, DISP1, DLL1, DLX3, DLX4, DLX5, DMP1, DNLZ, DOCK2, DOK6, DOK7, DPEP1, DPEP2, DPP4, EBF1, ECHDC3, EDARADD, EDN1, EDN3, EDNRA, EFEMP1, EFHD1, EFNB1, ELF1, ELF3, EMID1, EMILIN2, EML1, EN1, ENAH, ENHO, ENPEP, ENPP2, ENTPD3, EPDR1, ERBB3, ERICH5, ERP27, ESYT3, ETS2, EXTL1, EYA2, FABP5, FAH, FAM117A, FAM177B, FAM241A, FAM50B, FAM89A, FASN, FAXDC2, FBLN2, FBXO17, FGFBP2, FGFR3, FGFR4, FHDC1, FHIT, FKBP5, FLVCR2, FMO4, FMO5, FOXA2, FOXA3, FOXD2, FOXO4, FOXQ1, FREM2, FREM3, FRRS1, FRZB, FXN, FXYD3, FZD4, GATA2, GATA3, GATA5, GDF10, GFPT2, GGTA1, GHR, GIMAP6, GJD2, GLCE, GLI1, GLP1R, GOLGA8M, GPAT2, GPC3, GPRIN3, GPSM1, GPSM3, GPX3, GRAMD1C, GRAMD2A, GRAMD2B, GRB14, GRIA3, GRM8, GSE1, GSN, GSTA1, GUCD1, GUCY1A1, GULP1, GYG1, HABP2, HABP4, HACD4, HADH, HAND1, HAPLN1, HCK, HEY1, HEY2, HFE, HGF, HHIP, HHIPL2, HIBADH, HLA-DMA, HLX, HNF4A, HNMT, HOGA1, HR, HRC, HS3ST3B1, HSPA6, HSPB3, HVCN1, IBSP, ID2, ID3, ID4, IFITM5, IHH, IL17B, IL20RB, IMPA2, INAVA, INSYN2A, IRF6, IRX3, IRX5, IRX6, ITGA8, ITGB2, ITGB3, ITPR2, JPH1, KCNA4, KCNIP3, KCNK13, KCNK15, KCNK5, KCNV1, KCTD12, KIT, KLF15, KLF5, KLF9, KLHDC7B, KLHL13, KLHL30, KRT15, KRT19, KRT7, KRT81, KRT86, KYNU, L3MBTL4, LAD1, LAMA4, LAPTM5, LCN2, LEF1, LGI4, LGMN, LIFR, LMO4, LMO7, LONRF1, LPAR3, LPL, LRRC1, LRRC38, LRRFIP2, LSMEM2, LTBR, LTK, LUZP2, MAFB, MAP3K1, MAP3K5, MATN1, MATN3, MATN4, MBOAT1, MCOLN2, MEF2C, MELTF, MEPE, METTL24, MFAP3L, MFGE8, MGP, MGST1, MGST2, MITF, MLPH, MMP17, MMRN2, MOB3B, MPPED1, MSX2, MT1G, MYL3, MYLIP, MYLK, MYLK4, MYOCD, MYOM1, MYOM2, MYOZ3, NAAA, NCAM2, NCCRP1, NDNF, NDRG2, NFAM1, NHERF2, NID1, NKX2-4, NOG, NOTUM, NPAS1, NPNT, NPW, NPY, NRTN, NT5DC1, NUDT4, NXF3, NXPH2, OCA2, OLFML1, OLFML2A, OPRK1, ORM1, OSBPL1A, OTULINL, P2RX7, P3H2, PAFAH2, PAMR1, PANX3, PAPLN, PAPPA2, PCARE, PCOLCE2, PCSK6, PCSK9, PDCD6, PDE11A, PDE7B, PDE8B, PDGFD, PDK4, PDLIM1, PDPN, PHOSPHO1, PI16, PIM3, PITPNC1, PITX3, PKD1L1, PKDCC, PLA2G4F, PLAC8, PLCB2, PLD1, PLEK2, PLEKHG6, PLPP4, PLXNB1, PMP2, PON3, PPARG, PPIF, PPP1R1C, PPP1R36, PPP1R3C, PRCP, PRDM6, PRKAG2, PRKD1, PRKG1, PRKG2, PRODH, PRRG4, PRRX1, PRSS12, PRSS35, PRUNE2, PRX, PSTPIP2, PTCH1, PTER, PTGER3, PTH1R, PTP4A1, PTPN3, PYGM, PZP, RAI2, RAMP1, RASSF10, RASSF3, RBP4, RBPMS, RCAN2, RERGL, RETN, RGCC, RGS4, RHBDL2, RHOBTB3, RIPOR3, RNF128, ROBO2, ROPN1B, ROR2, RPS6KA6, RTN4RL1, RUNX2, RXRA, RYR3, S100A1, S100A14, S100B, S100P, SACK1E, SAMD11, SAMHD1, SATB1, SATB2, SCARA5, SCGN, SCIN, SCNN1A, SCRG1, SCUBE1, SCUBE2, SDSL, SELENBP1, SELENOP, SEMA3E, SEPTIN4, SERINC5, SERPINA1, SERPINE2, SERPINH1, SERPINI1, SESN1, SFXN2, SGCG, SGMS2, SH2D3A, SH3BP4, SHISA3, SLC13A5, SLC16A10, SLC16A6, SLC16A9, SLC20A2, SLC22A11, SLC22A3, SLC24A4, SLC25A13, SLC25A15, SLC25A20, SLC27A2, SLC28A1, SLC29A3, SLC2A4, SLC30A2, SLC30A8, SLC35D1, SLC35G1, SLC38A4, SLC39A11, SLC43A1, SLC43A3, SLC44A1, SLC44A2, SLC52A3, SLC7A10, SLC7A2, SLC7A7, SLC8A3, SLC9A9, SLCO2A1, SLCO2B1, SLCO4C1, SLIT3, SLPI, SMAD6, SMAD7, SMAD9, SMIM32, SMIM5, SMPD3, SNAI1, SNORC, SNTA1, SNX22, SORBS1, SOST, SOSTDC1, SOX10, SOX18, SOX6, SP7, SPACDR, SPATA22, SPHK1, SPINK5, SPMIP5, SPON2, SPP1, SSR3, SSTR1, ST6GALNAC2, ST8SIA6, STAC, STEAP1, STEAP1B, STIM1, STK26, STK39, STON1, STOX1, STRIP2, SULT1A1, SULT1A2, SULT1B1, SV2B, SVEP1, SYDE2, SYNJ2, SYNPO2, SYT15, SYT15B, SYTL5, TALDO1, TASP1, TBC1D1, TBX2, TBX20, TBX3, TBXAS1, TESK2, TF, TFAP2A, TGFB2, THBD, TIFA, TIMP4, TIPARP, TIPE3, TJP2, TLDC2, TLN2, TMC6, TMCO4, TMEM119, TMEM123, TMEM150C, TMEM156, TMEM164, TMEM204, TMEM217, TMEM37, TMPRSS5, TMT1A, TMTC1, TNNC1, TNNI1, TNS2, TPD52L1, TPM2, TRDN, TREML2, TRIM38, TRIM58, TRIM6, TRIM63, TRPC3, TRPM6, TSC22D3, TSC22D4, TSPAN8, TSPYL6, TTC24, UNC5C, USP2, UTRN, VAV3, VIPR1, VIT, VSIG10, VSIR, VTCN1, VWF, WFIKKN2, WIF1, WNK2, WNK4, WNT11, WNT5A, WSCD2, XPNPEP2, YWHAQ, ZBTB16, ZDHHC23, ZMYND12, ZNF385B
Column: elife-71154-supp1.xlsx-Cluster_1-Ensembl_Gene_ID
Caption: 9 showed down-regulation. The gene expression per group for each cluster is listed in **Supplementary file 1**  Additional figures to support data in Figures 2, 3 and 5.Figure 2—figure supplement 1. Matrix production and mechanical properties through day 42 of chondrogenic differentiation. Figure 3—figure supplement 1. Gene expression using RT-qPCR through day 42 of chondrogenic differentiation. Figure 4—figure supplement 1. Top 15 mutant-specific differentially expressed genes (DEGs) compared to wildtype (WT) and genes of interest at days 28 and 56 as identified by RNA sequencing. Figure 4—figure supplement 2. Top 25 most up- and down-regulated DEGs compared to WT at day 56 as identified by RNA sequencing. Figure 5—figure supplement 1. Hypertrophic gene and protein expression in TGFβ3- and BMP4-treated day-56 chondrogenic pellets

Genes (703): A2M, ABCA4, ABCA6, ABCA8, ABCG2, ACADL, ACAN, ACSF2, ACSL1, ACSL5, ACTC1, ACY1, ADAMTS1, ADAMTS18, ADAMTSL3, ADK, ADRA1D, ADRA2B, ADRA2C, AIFM3, ALDH3B1, ALDH6A1, ALOX15B, ALPK2, ALPL, ALX4, AMELX, AMOTL1, ANGPT1, ANGPT2, ANGPT4, ANKRD63, AP1M2, AP1S3, APLN, APOA1, APOB, AQP4, AQP7, ARHGAP18, ARHGAP31, ARHGAP42, ARHGAP44, ARHGAP6, ARHGEF26, ARHGEF28, ART3, ASB10, ASB13, ASB14, ASB9, ASPA, ATOH8, ATP6V1B1, ATP8B1, ATP8B4, AZGP1, BAMBI, BCKDHB, BCL2, BLK, BMF, BMP8A, BNC1, BPIFB1, BPIFB4, BZW2, C10orf71, C11orf21, C16orf89, C1QTNF3, C1orf116, C3orf70, C5AR2, CA2, CAB39, CABP7, CALHM5, CAMK2G, CAPS, CARD6, CASP4, CCBE1, CCDC141, CCDC190, CCDC68, CCDC74B, CCDC80, CCDC85A, CCDC88A, CCDC9B, CCKAR, CCN5, CD1D, CD248, CD28, CD36, CD40, CD72, CD9, CDC42EP1, CDC42EP3, CDC42EP4, CDH15, CDHR2, CDKN1C, CDNF, CES1, CFAP107, CFAP95, CFH, CHAD, CHPF, CHST2, CHST8, CITED2, CLCN1, CLDN11, CLDN23, CLIC3, CLTCL1, CMTM5, CMTM8, CNKSR3, CNTFR, CNTN3, COL10A1, COL11A2, COL21A1, COL22A1, COL23A1, COL28A1, COL2A1, COL4A5, COL4A6, COL9A2, COL9A3, COLEC10, CPA2, CPM, CPNE4, CPNE5, CPNE8, CRACR2A, CRHBP, CRIM1, CRISPLD1, CRX, CRYAB, CRYBA2, CRYZ, CSF1, CST3, CTH, CTSD, CTXND1, CUBN, CUX2, CX3CR1, CYBA, CYP27A1, CYP2J2, CYP39A1, CYSLTR1, CYTL1, CYYR1, DAAM2, DAPK2, DDIT4L, DENND10, DEPTOR, DERA, DGAT2, DGKK, DHRS3, DIO2, DIPK1C, DISP1, DLL1, DLX3, DLX4, DLX5, DMP1, DNLZ, DOCK2, DOK6, DOK7, DPEP1, DPEP2, DPP4, EBF1, ECHDC3, EDARADD, EDN1, EDN3, EDNRA, EFEMP1, EFHD1, EFNB1, ELF1, ELF3, EMID1, EMILIN2, EML1, EN1, ENAH, ENHO, ENPEP, ENPP2, ENTPD3, EPDR1, ERBB3, ERICH5, ERP27, ESYT3, ETS2, EXTL1, EYA2, FABP5, FAH, FAM117A, FAM177B, FAM241A, FAM50B, FAM89A, FASN, FAXDC2, FBLN2, FBXO17, FGFBP2, FGFR3, FGFR4, FHDC1, FHIT, FKBP5, FLVCR2, FMO4, FMO5, FOXA2, FOXA3, FOXD2, FOXO4, FOXQ1, FREM2, FREM3, FRRS1, FRZB, FXN, FXYD3, FZD4, GATA2, GATA3, GATA5, GDF10, GFPT2, GGTA1, GHR, GIMAP6, GJD2, GLCE, GLI1, GLP1R, GOLGA8M, GPAT2, GPC3, GPRIN3, GPSM1, GPSM3, GPX3, GRAMD1C, GRAMD2A, GRAMD2B, GRB14, GRIA3, GRM8, GSE1, GSN, GSTA1, GUCD1, GUCY1A1, GULP1, GYG1, HABP2, HABP4, HACD4, HADH, HAND1, HAPLN1, HCK, HEY1, HEY2, HFE, HGF, HHIP, HHIPL2, HIBADH, HLA-DMA, HLX, HNF4A, HNMT, HOGA1, HR, HRC, HS3ST3B1, HSPA6, HSPB3, HVCN1, IBSP, ID2, ID3, ID4, IFITM5, IHH, IL17B, IL20RB, IMPA2, INAVA, INSYN2A, IRF6, IRX3, IRX5, IRX6, ITGA8, ITGB2, ITGB3, ITPR2, JPH1, KCNA4, KCNIP3, KCNK13, KCNK15, KCNK5, KCNV1, KCTD12, KIT, KLF15, KLF5, KLF9, KLHDC7B, KLHL13, KLHL30, KRT15, KRT19, KRT7, KRT81, KRT86, KYNU, L3MBTL4, LAD1, LAMA4, LAPTM5, LCN2, LEF1, LGI4, LGMN, LIFR, LMO4, LMO7, LONRF1, LPAR3, LPL, LRRC1, LRRC38, LRRFIP2, LSMEM2, LTBR, LTK, LUZP2, MAFB, MAP3K1, MAP3K5, MATN1, MATN3, MATN4, MBOAT1, MCOLN2, MEF2C, MELTF, MEPE, METTL24, MFAP3L, MFGE8, MGP, MGST1, MGST2, MITF, MLPH, MMP17, MMRN2, MOB3B, MPPED1, MSX2, MT1G, MYL3, MYLIP, MYLK, MYLK4, MYOCD, MYOM1, MYOM2, MYOZ3, NAAA, NCAM2, NCCRP1, NDNF, NDRG2, NFAM1, NHERF2, NID1, NKX2-4, NOG, NOTUM, NPAS1, NPNT, NPW, NPY, NRTN, NT5DC1, NUDT4, NXF3, NXPH2, OCA2, OLFML1, OLFML2A, OPRK1, ORM1, OSBPL1A, OTULINL, P2RX7, P3H2, PAFAH2, PAMR1, PANX3, PAPLN, PAPPA2, PCARE, PCOLCE2, PCSK6, PCSK9, PDCD6, PDE11A, PDE7B, PDE8B, PDGFD, PDK4, PDLIM1, PDPN, PHOSPHO1, PI16, PIM3, PITPNC1, PITX3, PKD1L1, PKDCC, PLA2G4F, PLAC8, PLCB2, PLD1, PLEK2, PLEKHG6, PLPP4, PLXNB1, PMP2, PON3, PPARG, PPIF, PPP1R1C, PPP1R36, PPP1R3C, PRCP, PRDM6, PRKAG2, PRKD1, PRKG1, PRKG2, PRODH, PRRG4, PRRX1, PRSS12, PRSS35, PRUNE2, PRX, PSTPIP2, PTCH1, PTER, PTGER3, PTH1R, PTP4A1, PTPN3, PYGM, PZP, RAI2, RAMP1, RASSF10, RASSF3, RBP4, RBPMS, RCAN2, RERGL, RETN, RGCC, RGS4, RHBDL2, RHOBTB3, RIPOR3, RNF128, ROBO2, ROPN1B, ROR2, RPS6KA6, RTN4RL1, RUNX2, RXRA, RYR3, S100A1, S100A14, S100B, S100P, SACK1E, SAMD11, SAMHD1, SATB1, SATB2, SCARA5, SCGN, SCIN, SCNN1A, SCRG1, SCUBE1, SCUBE2, SDSL, SELENBP1, SELENOP, SEMA3E, SEPTIN4, SERINC5, SERPINA1, SERPINE2, SERPINH1, SERPINI1, SESN1, SFXN2, SGCG, SGMS2, SH2D3A, SH3BP4, SHISA3, SLC13A5, SLC16A10, SLC16A6, SLC16A9, SLC20A2, SLC22A11, SLC22A3, SLC24A4, SLC25A13, SLC25A15, SLC25A20, SLC27A2, SLC28A1, SLC29A3, SLC2A4, SLC30A2, SLC30A8, SLC35D1, SLC35G1, SLC38A4, SLC39A11, SLC43A1, SLC43A3, SLC44A1, SLC44A2, SLC52A3, SLC7A10, SLC7A2, SLC7A7, SLC8A3, SLC9A9, SLCO2A1, SLCO2B1, SLCO4C1, SLIT3, SLPI, SMAD6, SMAD7, SMAD9, SMIM32, SMIM5, SMPD3, SNAI1, SNORC, SNTA1, SNX22, SORBS1, SOST, SOSTDC1, SOX10, SOX18, SOX6, SP7, SPACDR, SPATA22, SPHK1, SPINK5, SPMIP5, SPON2, SPP1, SSR3, SSTR1, ST6GALNAC2, ST8SIA6, STAC, STEAP1, STEAP1B, STIM1, STK26, STK39, STON1, STOX1, STRIP2, SULT1A1, SULT1A2, SULT1B1, SV2B, SVEP1, SYDE2, SYNJ2, SYNPO2, SYT15, SYTL5, TALDO1, TASP1, TBC1D1, TBX2, TBX20, TBX3, TBXAS1, TESK2, TF, TFAP2A, TGFB2, THBD, TIFA, TIMP4, TIPARP, TIPE3, TJP2, TLDC2, TLN2, TMC6, TMCO4, TMEM119, TMEM123, TMEM150C, TMEM156, TMEM164, TMEM204, TMEM217, TMEM37, TMPRSS5, TMT1A, TMTC1, TNNC1, TNNI1, TNS2, TPD52L1, TPM2, TRDN, TREML2, TRIM38, TRIM58, TRIM6, TRIM63, TRPC3, TRPM6, TSC22D3, TSC22D4, TSPAN8, TSPYL6, TTC24, UNC5C, USP2, UTRN, VAV3, VIPR1, VIT, VSIG10, VSIR, VTCN1, VWF, WFIKKN2, WIF1, WNK2, WNK4, WNT11, WNT5A, WSCD2, XPNPEP2, YWHAQ, ZBTB16, ZDHHC23, ZMYND12, ZNF385B
Column: elife-71154-supp1.xlsx-Cluster_1-Symbol

Genes (102): ACCS, ADAM21, ADAM28, ADAP1, ADARB2, ADGRD1, ADGRD2, ALKAL2, ANKK1, ANKRD33B, ANO9, APOC1, ARHGAP25, ARHGAP40, ASPG, ATP2C2, ATP8B3, BHLHA15, C17orf113, CACNG6, CALCR, CCDC170, CD180, CD22, CD8A, CFAP157, CFAP221, CFAP73, COL19A1, CPSF4L, CSF3R, CYP4X1, DRD2, DSC3, DUSP10, DUSP2, EPB41L4B, ERICH2, FAM151A, FAM184B, FAM194C, FGD4, GCNT4, GOLT1A, GPC5, GPR55, GRIK2, GUCY1A2, HPN, HS3ST4, HS6ST3, HTR7, ICAM1, IL33R, IRF4, ITGA4, KCNA2, KCNG1, KIF12, KIF6, KLC3, LHX6, LTB, MAG, MAP9, MME, MT1F, MTUS1, MUC5B, MYL4, MYLK3, NALF1, NUP62CL, PCDH11Y, PRSS57, RBP5, RGL3, RNF207, RNF223, SALL4, SLC16A12, SLC5A4, SLC6A12, SLC6A3, SPAG4, ST3GAL6, STAT4, STXBP2, STYK1, SYT10, TAFA5, TBC1D26, TFPI, TIE1, TLX2, TREM1, TRIM50, TRPC6, TTC22, TTN, ZFP36, ZNF385C
Column: elife-71154-supp1.xlsx-Cluster_2-Ensembl_Gene_ID; elife-71154-supp1.xlsx-Cluster_2-symbol

Genes (148): ABI3, ACOT4, ADGRG2, ADGRG6, ADPRH, AGA, AGTR2, ANPEP, ARHGEF5, ARSL, ASPN, ATP10A, ATP4B, B3GLCT, BFSP1, BHLHE22, BST2, C4orf36, C7, CAV2, CCDC69, CCL2, CDH19, CDKN2B, CHCT1, CHMP4C, CLEC18A, CLIC4, CMPK2, COL27A1, COPZ2, CPS1, CRELD2, CTSO, CTSV, CTSZ, CYP7B1, DAND5, DCDC2, DCT, DKK1, DSTN, ECM2, EPSTI1, ERMN, ERVMER34-1, EZR, FAIM, FAT4, FBXO2, FES, FGFR2, FLNB, FOXC1, FRK, FRMD7, GALNT5, GAS2, GASK1B, GCSAM, GMDS, GNB4, GPR156, HNF4G, HOXB7, HS3ST3A1, HTATIP2, HYAL1, ID1, IFI27, IFI44, IFI6, IFIT3, IL13RA1, IL21R, KCNS1, LCTL, LHFPL1, LRRC15, LXN, MAP3K19, MDFIC, MEOX2, MOV10, MR1, MX1, MXRA5, MYL9, NAT1, NAXE, NIPAL2, NIT2, NQO1, NUPR1, NYX, OAF, OAS2, OMD, PAPSS2, PHYHD1, PLEKHG4, POLR2L, PPFIBP2, PPIC, PRRX2, PYCARD, RAB7B, RAET1L, RARG, RBM43, ROPN1, ROR1, S100A13, SAMD9, SDC4, SLC16A5, SLC25A24, SLC26A4, SLC2A9, SLC34A2, SLC38A2, SP110, STARD8, SULF1, SUSD2, TBX18, TENT5A, TIMP3, TLCD1, TM6SF2, TMEM117, TMEM154, TMEM17, TMEM98, TMX1, TNFRSF11B, TP53I3, TPBG, TRPV4, UNC93B1, USP18, VASN, WDR77, WIPF1, WNT8B, XAF1, ZG16B, ZNF703
Column: elife-71154-supp1.xlsx-Cluster_3-Ensembl_Gene_ID

Genes (149): ABI3, ACOT4, ADGRG2, ADGRG6, ADPRH, AGA, AGTR2, ANPEP, ARHGEF5, ARSL, ASPN, ATP10A, ATP4B, B3GLCT, BFSP1, BHLHE22, BST2, C4orf36, C7, CAV2, CCDC69, CCL2, CDH19, CDKN2B, CHCT1, CHMP4C, CLEC18A, CLIC4, CMPK2, COL27A1, COPZ2, CPS1, CRELD2, CTSO, CTSV, CTSZ, CYP7B1, DAND5, DCDC2, DCT, DKK1, DSTN, DSTNP4, ECM2, EPSTI1, ERMN, ERVMER34-1, EZR, FAIM, FAT4, FBXO2, FES, FGFR2, FLNB, FOXC1, FRK, FRMD7, GALNT5, GAS2, GASK1B, GCSAM, GMDS, GNB4, GPR156, HNF4G, HOXB7, HS3ST3A1, HTATIP2, HYAL1, ID1, IFI27, IFI44, IFI6, IFIT3, IL13RA1, IL21R, KCNS1, LCTL, LHFPL1, LRRC15, LXN, MAP3K19, MDFIC, MEOX2, MOV10, MR1, MX1, MXRA5, MYL9, NAT1, NAXE, NIPAL2, NIT2, NQO1, NUPR1, NYX, OAF, OAS2, OMD, PAPSS2, PHYHD1, PLEKHG4, POLR2L, PPFIBP2, PPIC, PRRX2, PYCARD, RAB7B, RAET1L, RARG, RBM43, ROPN1, ROR1, S100A13, SAMD9, SDC4, SLC16A5, SLC25A24, SLC26A4, SLC2A9, SLC34A2, SLC38A2, SP110, STARD8, SULF1, SUSD2, TBX18, TENT5A, TIMP3, TLCD1, TM6SF2, TMEM117, TMEM154, TMEM17, TMEM98, TMX1, TNFRSF11B, TP53I3, TPBG, TRPV4, UNC93B1, USP18, VASN, WDR77, WIPF1, WNT8B, XAF1, ZG16B, ZNF703
Column: elife-71154-supp1.xlsx-Cluster_3-symbol

Genes (385): ABI3BP, ACKR2, ADAM12, ADAMTS14, ADAMTS16, ADAMTS6, ADAMTSL2, ADGRE5, ADORA1, ADTRP, AEBP1, AIRE, AMIGO2, ANGPTL1, ANGPTL2, ANGPTL4, ANGPTL6, ANGPTL7, ANLN, ANXA8, APCDD1L, APOL4, AQP1, ARHGAP20, ARHGEF40, ASPM, ATG9B, ATP6V0A4, BGN, BIRC5, BMP1, BMPR1B, BTBD16, BUB1, C10orf105, C10orf90, C11orf96, C1orf54, C2CD4D, CA4, CA9, CAPN6, CARD9, CCNA2, CD82, CDCA2, CDCA5, CDCA8, CDK1, CENPF, CEP55, CFB, CHI3L1, CHI3L2, CHST10, CILP, CILP2, CITED4, CKAP2L, CLCF1, CLDN1, CMKLR1, COBL, COL13A1, COL15A1, COL18A1, COL1A1, COL1A2, COL3A1, COL4A1, COL5A1, COL6A3, COL8A2, COMP, COXFA4L2, CRISPLD2, CRLF1, CRTAC1, CTHRC1, CXCL14, CYP26A1, CYS1, CYTH4, DAW1, DDAH1, DEPDC1, DIAPH3, DIXDC1, DLGAP5, DLK1, DOC2B, DPT, DSG2, DYNLT4, ECM1, EGR2, ELN, ENPP1, ERFE, FAM111B, FAM180A, FAP, FBLIM1, FBLN5, FBLN7, FGF18, FGFR1, FHL2, FMOD, FN1, FOSB, FOXP1, FOXS1, FRMD4B, FRMD6, FRMPD4, FSTL3, FSTL4, FXYD2, FZD2, FZD8, GALNT18, GALNT2, GAS1, GASK1A, GBGT1, GDF5, GDF6, GDF7, GFAP, GINS3, GJB2, GLP2R, GNA14, GPR161, GPR171, GPR68, GPRC5A, GREM1, H1-5, H2AC13, H2AC14, H2AC16, H2AC4, H2BC14, H2BC17, H2BC9, H3C1, H3C10, H3C14, H3C7, H3C8, HAND2, HHAT, HJURP, HLA-G, HOXA6, HOXB2, HOXB9, HOXD8, HRCT1, HS3ST1, HSD3B7, HTRA1, IGFBP3, IGFBP7, IGFL3, IGSF11, IKBKE, IL10, IL11, INHBA, INSC, IQGAP3, ISM2, ITGB5, ITGBL1, ITIH2, ITPRID1, KANK4, KCNE4, KCNJ15, KCNN4, KIAA0040, KIAA1210, KIAA1217, KIAA1549, KIF13B, KIF18B, KIF20A, KIF23, KIFC1, KIFC3, KL, KLF17, KNL1, LAG3, LAMB3, LEFTY1, LEFTY2, LMCD1, LNX1, LOXL1, LOXL2, LPAR5, LRRC17, LSP1, LTBP1, LTBP2, LTBP3, LTBP4, LUM, LYPD5, LYVE1, M1AP, MAMLD1, MATN2, MEDAG, MEOX1, MFAP2, MFAP4, MFAP5, MICAL2, MKI67, MMP1, MMP10, MMP3, MRGPRF, MSC, MT1E, MTMR11, MVP, MYBL1, MYL10, MYO1G, MYOM3, NALCN, NCAPG, NCKAP1L, NDC80, NFATC2, NGF, NINJ2, NNMT, NOS2, NOX4, NRGN, NT5E, NUF2, OGN, OSR1, P2RX1, P2RY1, P2RY6, P4HA3, PAPPA, PAX1, PBK, PDE4C, PDGFC, PDLIM7, PDZRN3, PENK, PIEZO1, PIK3AP1, PIWIL4, PKN3, PKNOX2, PKP1, PLA2G2A, PLAU, PLPP3, PMEPA1, PODNL1, POSTN, PPP1R14C, PRG4, PROK2, PROX2, PRSS23, PTGER2, PTGES, PTHLH, PXYLP1, R3HDML, RAB11FIP4, RAB17, RAD51AP1, RASGRP3, RFLNB, RHOB, RIPK3, RPGRIP1, RPH3AL, RRM2, RTKN, RTL3, RUFY4, RUNX1, RXFP1, S100A2, S100A3, S100A4, SACK1D, SBSPON, SCX, SEMA3A, SERPINA3, SERPINA5, SERTAD4, SGK1, SH3RF3, SHC4, SHCBP1, SHROOM4, SIPA1L2, SIX1, SKA1, SKA3, SLC18A3, SLC22A4, SLC25A34, SLC25A48, SLC28A3, SLC29A1, SLC35E4, SLC37A2, SLC38A5, SLC45A3, SLC47A2, SLITRK4, SMOC1, SOCS3, SPC25, SPSB1, SPTBN5, SPTLC3, SQOR, SRPX2, SSC5D, ST6GAL2, ST6GALNAC5, STAB1, STXBP6, STYXL2, SULF2, SYNDIG1, SYT8, SYTL4, TACSTD2, TAGLN2, TAX1BP3, TESC, TGFB3, TGFBI, TGFBR1, THBS1, THBS2, THY1, TIPE1, TLL1, TMEM255B, TMEM80, TNFAIP6, TNFRSF12A, TNFRSF18, TNFSF10, TOP2A, TOR4A, TPX2, TROAP, TSPAN2, TYMP, UCK2, UCMA, UGT2B11, VSTM4, VWA1, WDR62, WNT16, WNT9A, WWTR1, ZNF365, ZNF474, ZP1
Column: elife-71154-supp1.xlsx-Cluster_4-Ensembl_Gene_ID

Paper: PMC9949800 (part 1 of 2)
